Paper: PMC11791082
Source: Rummagene, which extracts columns of genes from supplementary tables. Genes are given as human symbols even where the study used another organism, and not in the table's order.

Column: 41467_2025_56624_MOESM1_ESM.pdf-1-Unnamed_0
Genes (8): NR0B1, NR0B2, PPARA, RARA, RARB, RARG, THRA, THRB

Column: 41467_2025_56624_MOESM1_ESM.pdf-1-Unnamed_1
Genes (8): ESRRB, ESRRG, NR4A1, NR4A2, NR4A3, NR5A1, NR5A2, NR6A1

Column: 41467_2025_56624_MOESM1_ESM.pdf-1-LBD_SRC-1
Genes (8): NR1H2, NR1H3, NR1I2, NR1I3, NR2E1, NR2E3, PPARD, RORA

Column: 41467_2025_56624_MOESM1_ESM.pdf-1-LBD_SRC-1-RXR
Genes (8): AR, NR2C1, NR2C2, NR2F1, NR2F2, NR3C1, NR3C2, PGR
